Paper: PMC11229009
Source: Rummagene, which extracts columns of genes from supplementary tables. Genes are given as human symbols even where the study used another organism, and not in the table's order.

Column: fimmu-15-1407995.nxml-Table_2-Chemokine_chemokine_receptors
Genes (9): CCL2, CCL3, CCL4, CRYGC, CXCL1, CXCL10, CXCL11, CXCL2, CXCL9

Column: fimmu-15-1407995.nxml-Table_3-Cytokine_and_cytokine_signaling
Genes (17): CSF2, CSF3R, IL1A, IL1RAP, IL23A, IL2RA, IL6, IRAK2, MIF, PDGFRB, PTAFR, SOCS1, SOCS3, STAT1, TNF, TNFSF11, TRAF5

Column: fimmu-15-1407995.nxml-Table_7-Annotation
Genes (12): CCL3, CCL4, CLEC4E, CLEC5A, CSF3R, CXCL11, ICAM1, IL1A, IL6, NLRP3, TLR2, TNFAIP6

Column: fimmu-15-1407995.nxml-Table_7-Gene
Genes (7): CD274, CXCL8, IDO1, IL1B, S100A8, SOCS3, SPP1

Column: fimmu-15-1407995.nxml-Table_8-Gene
Genes (9): CXCL1, CXCL2, CXCL8, CXCL9, IL1B, IL6, PTGS2, SPP1, TGFB1

Column: Table_1.xlsx-DEG_and_FC_Tumor_vs_Margin-Unnamed_3
Genes (196): ABCB1, ABL1, ADA, ATG5, ATM, BATF, BATF3, BCL10, BCL2, BCL6, BLNK, BST2, BTK, BTLA, C2, C4BPA, C7, CASP3, CCL15, CCL19, CCL2, CCL20, CCL22, CCL23, CCL3, CCL4, CCL7, CCND3, CCR2, CCRL2, CD160, CD164, CD1D, CD27, CD274, CD276, CD36, CD44, CD46, CD48, CD55, CD58, CD79A, CD80, CD81, CD82, CD9, CD96, CDH5, CDKN1A, CEACAM1, CEBPB, CFB, CFD, CFI, CFP, CHUK, CLEC4E, CLEC5A, CSF2, CSF3R, CTSG, CTSS, CX3CL1, CXCL1, CXCL10, CXCL11, CXCL12, CXCL2, CXCL8, CXCL9, CXCR2, DPP4, DUSP4, ELP1, FADD, FCER1A, FCGRT, FKBP5, FOXP3, GBP1, GBP5, GZMB, ICAM1, ICAM3, ICOS, IDO1, IFITM1, IKBKE, IL17A, IL1A, IL1B, IL1R2, IL1RAP, IL23A, IL2RA, IL2RG, IL6, IL6R, IL6ST, ILF3, IRAK2, IRF4, ITGA2B, ITGA4, ITGA5, ITGAX, ITLN1, KLRB1, KLRC1, KLRC3, KLRG1, LAMP3, LEF1, LGALS3, LIF, LILRA3, LILRA5, LILRB2, LILRB3, LILRB4, LILRB5, LITAF, LTB4R, MAP4K1, MAP4K4, MAPK1, MAPK14, MARCO, MBP, MIF, MME, MYD88, NFATC2, NFKB1, NFKBIZ, NLRP3, NOD1, NOD2, PDCD2, PDGFB, PDGFRB, PECAM1, PIGR, PLAU, PLAUR, PML, POLR1G, PPARG, PPBP, PRF1, PRKCD, PSMB7, PTAFR, PTGER4, PTGS2, PYCARD, RAF1, RUNX1, S100A8, S100A9, SELL, SIGIRR, SLAMF7, SLC2A1, SOCS1, SOCS3, SPP1, STAT1, TAP1, TCF7, TGFBI, THY1, TLR2, TLR3, TLR7, TNF, TNFAIP6, TNFRSF10C, TNFRSF11A, TNFRSF13B, TNFRSF14, TNFRSF17, TNFRSF1B, TNFRSF4, TNFRSF9, TNFSF10, TNFSF11, TNFSF15, TOLLIP, TRAF1, TRAF4, TRAF5, UBE2L3, XCR1, ZBTB16

Column: Table_1.xlsx-DEG_and_FC_Subgroup-Tabel_DEG_highlig_inflamed_tumor_samples_subgroup_vs_Rest_of_the_tumor_samples
Genes (63): ABCB1, BATF, BCL6, BST2, CCL3, CCL4, CD274, CD276, CD44, CD79A, CD80, CD82, CEBPB, CLEC4E, CLEC5A, CSF3R, CXCL1, CXCL10, CXCL11, CXCL2, CXCL8, CXCR2, DUSP4, FADD, GBP1, GBP5, ICAM1, IDO1, IL1A, IL1B, IL1RAP, IL2RA, IL6, IRAK2, ITGA5, ITGAX, LILRA5, LILRB2, LILRB3, LILRB4, MAP4K4, NFKBIZ, NLRP3, PDGFB, PDGFRB, PLAU, PLAUR, PML, PTAFR, S100A8, S100A9, SOCS3, SPP1, TAP1, TGFB1, TLR2, TNF, TNFAIP6, TNFRSF10C, TNFRSF17, TNFRSF1B, TRAF1, ZBTB16

Column: Table_2.xlsx-Target_Genes_and_Corresponding-Table_of_Target_Genes_and_Corresponding_Assay_IDs_for_PCR_Analysis
Genes (8): CXCL1, CXCL2, CXCL9, IL1B, IL6, PTGS2, SPP1, TGFB1

Column: Table_2.xlsx-Descriptive_statistics-Tabel_Descriptive_statistics_of_Rt-qPCR_2_-delta_Ct
Genes (8): CXCL1, CXCL2, CXCL8, CXCL9, IL1B, IL6, PTGS2, SPP1

Column: Table_3.xlsx-Control_group-Sample_ID
Genes (14): KRT1, KRT10, KRT14, KRT15, KRT16, KRT17, KRT18, KRT19, KRT20, KRT3, KRT4, KRT5, KRT7, KRT9
